Paper: PMC11441085
Gene lists read by software from the paper's tables and supplementary files (Rummagene). Names were converted to human gene symbols, whatever the organism studied; row order is not kept.

Column: 13287_2024_3950_MOESM2_ESM.xlsx-Sheet1-Unnamed_1; 13287_2024_3950_MOESM3_ESM.xlsx-Sheet1-Unnamed_1; 13287_2024_3950_MOESM5_ESM.xlsx-cell_lysis-Unnamed_1
Genes (38): IL31, LIF, CXCL5, CXCL10, TNFSF12, FGF2, IFNG, CCL7, HGF, IL18, MIF, IL17A, CXCL13, TSLP, IL6, CCL2, LTA, IL4, IL13, CXCL11, TNFSF10, IL7, KITLG, IL3, IL9, TNFSF13B, IL27, TNFRSF8, IL22, CD40LG, TNF, IL5, IL2, IL10, CCL8, TNFRSF1B, CXCL9, IL15

Column: 13287_2024_3950_MOESM6_ESM.xlsx-Sheet1-Unnamed_1
Genes (10): CCL2, HGF, CXCL5, CXCL10, CCL7, LIF, TNF, MIF, IL9, IL6

Column: 13287_2024_3950_MOESM7_ESM.docx-2-Name
Genes (11): CDKN1A, IL1R1, CDKN2A, GATA6, TP53, CDKN2B, TGFB1, SOX17, FOXA2, GATA4, GLB1
